Paper: PMC9481367
Source: Rummagene, which extracts columns of genes from supplementary tables. Genes are given as human symbols even where the study used another organism, and not in the table's order.

Column: JO2022-2965166.nxml--Gene_name
Caption: were the top-ranked genes, and they have been reported in related gastric cancer studies (**Table 3**)  The top genes for survival prediction in GC by the GCS-NetUBE2CJAK2RAD21NUP210PTPN1CDC27NUP188PLK4
Genes (8): RAD21, NUP210, CDC27, PLK4, JAK2, PTPN1, UBE2C, NUP188
